Source: Rummagene, which extracts columns of genes from supplementary tables. Genes are given as human symbols even where the study used another organism, and not in the table's order.

Genes (14): HCRT, GHSR, APLN, CCRL2, RARRES2, APLNR, SERPINA12, CMKLR2, CMKLR1, LEP, ADIPOQ, GPR173, LEPR, SMIM20
Column: cells-11-00957.nxml--Adipokine
Caption: pigs [293,294,295], cattle [296], mares [297], goats [298], and water buffalo (Bubalus bubalis) [299] (**Table 1**)  Expression of adipokines, neuropeptides and their receptors in corpus luteum during the estrous cycle. The factors that are expressed not only in the estrous cycle (EC) but also in the pregnancy (PR) corpus luteum have been appropriately marked. AdipoR1—adiponectin receptor 1, AdipoR2—adiponectin receptor 2, APJ—apelin receptor, CMKLR1—chemokine-like receptor 1, GPR1—G protein-coupled receptor 1, CCRL2—C-C motif chemokine receptor-like 2, OX1R—orexin receptor type, OX2R—orexin receptor type 2, GHSR—GH secretagogue receptor, KissR1—kisspeptin receptor, GPR173—G protein-coupled receptor 173GeneleptinLEPRadiponectinAdipoR1, AdipoR2apelinAPJvisfatinvaspinchemerinCMKLR1CCRL2GPR1orexinOXR1, OXR2ghrelinGHSRkisspeptinKiss1RphoenixinGPR173

Paper: PMC8946127
